Paper: PMC9636651
Source: Rummagene, which extracts columns of genes from supplementary tables. Genes are given as human symbols even where the study used another organism, and not in the table's order.

Column: 12920_2022_1385_MOESM1_ESM.xlsx-Table_S2-Unnamed_2
Caption: exposures on outcomes where single nucleotide polymorphisms (SNPs) are utilized as instrumental variables (IVs) [**1**]  Additional file 1: Table S1. STROBE-MR Checklist [20]. Table S2. Genome-wide significant SNPs associated with HF and their association with BMDs and fracture. Table S3. Evaluation of heterogeneity and directional pleiotropy using different methods
Genes (7): ATXN2 BAG3 CDKN1A CELSR2 FTO KLHL3 LPA
